Source: Rummagene, which extracts columns of genes from supplementary tables. Genes are given as human symbols even where the study used another organism, and not in the table's order.

Genes (5): LGI1, ATXN7, DAB1, PAFAH1B1, VLDLR
Column: jcm-08-02088.nxml--Disease
Caption: as well as with the components of the RELN signaling pathway (Figure 1 and **Table 1**)  Summary list of the human neurological conditions related to the RELN geneRELNRELN(in 17.5% of cases)VLDLRDAB1PAFAH1B1ATXN7see https://omim.org # 209850see https://omim.org # 181500

Paper: PMC6947477
